Paper: PMC6104064
Gene lists read by software from the paper's tables and supplementary files (Rummagene). Names were converted to human gene symbols, whatever the organism studied; row order is not kept.

Column: 41598_2018_30658_MOESM1_ESM.docx-0-Gene_human
Caption: Bioscience, San Jose, CA, USA and CD105-Pe/Cy7 (eBioscience). Details are provided as Supplementary Methods **S1**  Supplementary Information
Genes (11): ALPL, B2M, BMP2, BMP7, CXCL8, DSPP, IL6, RUNX2, TLR2, TLR4, TNF
